Paper: PMC9033811
Gene lists read by software from the paper's tables and supplementary files (Rummagene). Names were converted to human gene symbols, whatever the organism studied; row order is not kept.

Column: 41598_2022_10461_MOESM3_ESM.xlsx-42_DIM_proteins-Unnamed_2
Caption: signaling, and synthesis and metabolism of reactive oxygen species (ROS) (Fig. 2A,D, Supplementary Table **S2**)  Supplementary Table S2
Genes (6): ASRGL1, DDT, GCAT, GLO1, GOT2, IVD

Column: 41598_2022_10461_MOESM2_ESM.xlsx-Phosphoproteins-Unnamed_1
Caption: three time points and treatments, a total of 4694 proteins were identified (Supplementary Table **S1**)  Supplementary Table S1
Genes (1163): A1BG, ABHD14B, ABI1, ABRACL, ACAA1, ACAA2, ACAD10, ACADM, ACADS, ACAT1, ACAT2, ACBD3, ACIN1, ACO1, ACO2, ACSL1, ACSS2, ACTN4, ACTR3, ADA, ADD1, ADD3, ADH5, ADI1, ADIPOQ, AFDN, AGFG1, AGPAT1, AGR2, AHCY, AHNAK, AHSG, AIF1, AIMP1, AIMP2, AK1, AK2, AK3, AKAP12, AKR1A1, AKR7A2, ALB, ALCAM, ALDH2, ALDH7A1, ALDOC, ALOX15, ALPL, ALYREF, ANP32A, ANPEP, ANXA2, ANXA4, ANXA5, ANXA6, ANXA7, ANXA8, AP2B1, APEX1, APMAP, APOA1, APOA4, APOH, APOO, APPL1, APRT, ARCN1, ARF1, ARF4, ARFGAP1, ARFGAP2, ARFGAP3, ARFIP1, ARFIP2, ARGLU1, ARHGDIA, ARHGDIB, ARHGEF7, ARL1, ARL2BP, ARL6IP5, ARMC10, ARPC2, ARPC4, ARPC5, ARPC5L, ASPN, ASRGL1, ATG3, ATIC, ATOX1, ATP1A1, ATP1B3, ATP5F1B, ATP5F1D, ATP5IF1, ATP5ME, ATP5PB, ATP5PD, ATP5PF, ATP5PO, ATP6V0D1, ATP6V1A, ATP6V1G1, AZGP1, B2M, B4GALT1, BAG2, BAG3, BAG6, BANF1, BASP1, BCAP31, BDH1, BET1, BET1L, BGN, BID, BIN1, BIN2, BLOC1S3, BLVRB, BOLA2B, BSG, BTF3L4, BTN1A1, C1QBP, C9, CA2, CA8, CAB39, CACYBP, CADM1, CALD1, CALM1, CALU, CAPG, CAPNS1, CAPRIN1, CAPZA1, CAPZA2, CAPZB, CARHSP1, CAT, CAV1, CAVIN1, CAVIN2, CAVIN3, CBFB, CBX3, CBX5, CCDC102A, CCDC12, CCDC6, CCDC91, CCT2, CCT5, CD2AP, CD2BP2, CD36, CD44, CD59, CD81, CD9, CD99, CDC37, CDC42EP1, CDC42EP4, CDH1, CDH13, CDKN1B, CDV3, CETN2, CFDP1, CFI, CFL1, CFL2, CGN, CGNL1, CHCHD3, CHERP, CHMP4B, CHP1, CIAO2B, CIRBP, CISD2, CKAP4, CKB, CLEC3B, CLIC1, CLIC4, CLINT1, CLIP1, CLMN, CLTA, CLTC, CLU, CMPK1, CNBP, CNDP2, CNN1, CNN2, CNN3, CNOT12, CNPY2, CNPY3, COA6, COA7, COL12A1, COL15A1, COL17A1, COL18A1, COL1A1, COL1A2, COL3A1, COL4A1, COL4A2, COL5A2, COL6A1, COL6A2, COL6A3, COL7A1, COLEC12, COMMD3, COMMD9, COPB1, COPE, COPS4, COPZ1, COPZ2, COQ9, CORO1B, COTL1, COX4I1, COX5A, COX5B, COX6B1, COXFA4, CPSF6, CPT2, CRIP2, CRK, CRKL, CRP, CRYAB, CRYZ, CS, CSN1S1, CSN2, CSNK2A1, CSRP1, CSRP2, CTNNA1, CTNNB1, CTNND1, CTSB, CTSC, CTSD, CTSZ, CTTN, CYB5A, CYB5B, CYB5R3, CYC1, CYCS, DAP, DAZAP1, DBI, DBN1, DBNL, DBT, DCN, DCPS, DCTN2, DDAH1, DDAH2, DDRGK1, DDT, DDX1, DDX17, DDX23, DDX3X, DEK, DES, DHRS11, DIABLO, DLAT, DLD, DLG1, DLST, DNAJA1, DNAJA2, DNAJB1, DNAJB11, DNAJC8, DPT, DPYSL2, DSTN, DYNC1I2, DYNC1LI1, DYNLL2, DYNLRB1, ECE1, ECHDC1, ECHS1, ECI1, ECM1, EEA1, EEF1A1, EEF1B2, EEF1E1, EEF2, EFEMP1, EFHD1, EFHD2, EHD2, EIF1AX, EIF2S1, EIF2S2, EIF3C, EIF3E, EIF3F, EIF3G, EIF3I, EIF3J, EIF3K, EIF4A2, EIF4B, EIF4E, EIF4EBP1, EIF4EBP2, EIF4G1, EIF4H, EIF5, EIF5A, EIF5B, ELAVL1, ELOB, ELOC, EMD, EMILIN1, ENSA, EPB41L1, EPCAM, EPHX1, EPN1, EPS15, EPS15L1, ERC1, ERH, ERLIN2, ERP29, ERP44, ETFA, ETFB, ETHE1, ETV6, EWSR1, EZR, F2, FABP3, FABP4, FABP5, FADD, FAHD2A, FAM114A1, FAM114A2, FAM174C, FAM177A1, FAM20A, FAM20C, FAM234B, FAM3C, FASN, FBLIM1, FBLN2, FBN1, FBP1, FCGR2A, FGA, FGB, FGFBP1, FH, FHL1, FHL2, FIP1L1, FIS1, FKBP1A, FKBP2, FKBP3, FKBP5, FKBP7, FLNA, FLNB, FLOT1, FLOT2, FMOD, FN1, FNBP1L, FNTA, FOLR1, FTH1, FUBP1, FUBP3, FUS, G3BP1, G3BP2, G6PD, GAA, GALK1, GALM, GAPDH, GATD3, GCAT, GCHFR, GCSH, GDI1, GDI2, GGA2, GGT1, GIGYF2, GIPC2, GLIPR2, GLO1, GLOD4, GLRX5, GMFB, GMFG, GMPPA, GNAI2, GOLGA2, GOLGA3, GOLGA4, GOLGA5, GOLM2, GOLPH3, GOLT1B, GOT2, GP2, GPA33, GPD1, GPI, GPN1, GPX1, GRB2, GRPEL1, GSTM1, GSTP1, GUK1, GYG1, H2AZ2, HADH, HAGH, HBB, HCFC1, HCLS1, HDHD2, HDHD3, HDLBP, HEBP1, HEXB, HEXIM1, HGS, HIBADH, HINT1, HINT2, HMGB1, HMGB2, HMGCL, HMGN1, HMGN2, HMGN3, HMGN4, HMOX2, HNRNPA1, HNRNPA2B1, HNRNPA3, HNRNPAB, HNRNPC, HNRNPD, HNRNPF, HNRNPH1, HNRNPH3, HNRNPK, HNRNPL, HNRNPM, HNRNPR, HNRNPU, HNRNPUL2, HOOK3, HPCAL1, HPX, HSD17B10, HSD17B8, HSP90AB1, HSP90B1, HSPA1A, HSPA5, HSPA8, HSPA9, HSPB1, HSPB6, HSPD1, HSPE1, HSPG2, HTRA2, HYOU1, IDH1, IDH2, IDI1, IGBP1, IGFBP7, IGK, ILF3, IMMT, IMPA1, IQGAP1, IQGAP2, IRF2BP2, ISCA2, ITGA6, ITGB1, ITIH1, IVD, KGD4, KHSRP, KIAA1217, KIF5B, KRT1, KRT10, KRT14, KRT15, KRT17, KRT18, KRT19, KRT8, LAD1, LAMA4, LAMA5, LAMB1, LAMB2, LAMC1, LAMC2, LAMP1, LAMTOR1, LAMTOR5, LARP1, LASP1, LCP1, LDHB, LGALS1, LGALS3, LIMA1, LIN7A, LIN7C, LMAN1, LMAN2, LMNA, LMNB1, LMNB2, LMOD1, LNPEP, LPL, LPO, LPP, LRG1, LRPAP1, LRRC47, LRRC59, LSM1, LSM12, LSM3, LSM8, LUC7L, LUC7L3, LUM, LXN, LZIC, LZTFL1, M6PR, MACROD1, MANF, MAP2, MAP4, MARCKS, MARCKSL1, MAT2A, MATR3, MAVS, MCAM, MDH1, MDH2, MECR, MESD, MFAP2, MFAP4, MFGE8, MIA2, MIA3, MIF, MLEC, MOB4, MPP1, MPRIP, MPST, MRI1, MRPS23, MRPS26, MSI1, MSN, MSRA, MT-CO2, MTCH2, MTDH, MTHFD2, MTPN, MUC1, MUC15, MVP, MYCBP, MYDGF, MYEF2, MYH9, MYL6, MYL9, MZB1, NACA, NANS, NAP1L1, NAP1L4, NAPG, NARS1, NASP, NAXD, NDRG2, NDUFA5, NDUFAB1, NDUFB10, NDUFB11, NDUFB7, NDUFB8, NDUFB9, NDUFC2, NDUFS1, NDUFS4, NDUFS5, NDUFS6, NDUFS8, NDUFV2, NDUFV3, NEBL, NECTIN2, NEDD8, NENF, NES, NFIC, NFKB1, NHERF1, NHERF2, NHP2, NID1, NID2, NME2, NMRAL1, NONO, NPC2, NSFL1C, NUBP2, NUCB1, NUCB2, NUCKS1, NUCLEOLIN, NUDC, NUDT9, NUFIP2, NUTF2, OAT, OCLN, OGN, OS9, OSTF1, OTUB1, OXCT1, P4HB, PA2G4, PABIR1, PABPC1, PABPC4, PACSIN2, PACSIN3, PAFAH1B2, PAFAH1B3, PALM2AKAP2, PALMD, PARK7, PARVA, PBXIP1, PC, PCBP1, PCBP2, PCK2, PCMT1, PCNP, PCYT1A, PDAP1, PDCD10, PDCD4, PDCD5, PDCD6, PDHA1, PDHB, PDHX, PDIA3, PDIA4, PDIA6, PDLIM3, PDLIM4, PDLIM5, PDLIM7, PDXDC1, PDXK, PDZD11, PEA15, PEBP1, PFDN4, PFN1, PGAM1, PGD, PGK1, PGLS, PGRMC1, PGRMC2, PHB1, PHPT1, PI16, PIGR, PKD1, PKM, PLEC, PLIN3, PLPBP, PLS3, PLVAP, PMM2, PNP, PNPO, PPA1, PPA2, PPIA, PPIB, PPID, PPIG, PPIL3, PPP1R12A, PPP1R14A, PPP1R18, PPP1R2, PPP1R7, PPP2CB, PPP2R1A, PPP3R1, PQBP1, PRDX1, PRDX2, PRDX3, PRDX5, PRDX6, PRELP, PRKAB1, PRKAR1A, PRKAR2A, PRKCSH, PRRC1, PRXL2A, PRXL2B, PSAP, PSAT1, PSMA2, PSMA4, PSMA5, PSMA6, PSMB1, PSMB10, PSMC1, PSMC3, PSMC4, PSMC6, PSMD9, PSME2, PSME3, PSPC1, PSPH, PTBP1, PTGES3, PTGES3L-AARSD1, PTGR2, PTMA, PTMS, PTPA, PTPRCAP, PTRH2, PUF60, PURA, PURB, PXN, PYCR1, PYCR3, RAB10, RAB11B, RAB18, RAB1A, RAB2B, RAB3IP, RAB6A, RAB7A, RABEP2, RACK1, RAD23B, RAI14, RAN, RANBP1, RAP1B, RAP2B, RBM10, RBM12, RBM12B, RBM17, RBM25, RBM3, RBM39, RBM4, RBM8A, RBMX, RBP1, RCN1, RCN2, RCN3, RCSD1, RDX, REEP5, RELA, RELL1, REXO2, RHOA, RIDA, RIMOC1, RNF113A, RNF126, RNH1, RPL10, RPL12, RPL18, RPL22, RPL23, RPL27, RPL31, RPL38, RPL4, RPL5, RPL7, RPL8, RPL9, RPLP0, RPLP1, RPLP2, RPN1, RPN2, RPRD1B, RPS12, RPS15, RPS17, RPS19, RPS2, RPS20, RPS21, RPS24, RPS25, RPS27A, RPS28, RPS3, RPS3A, RPS5, RPS7, RPS8, RPSA, RRAD, RSU1, RTCB, RTN3, RTN4, RUVBL1, RWDD4, S100A1, S100A10, S100A11, S100A14, S100A16, S100A2, S100A4, S100A8, S100A9, S100B, SAFB, SAFB2, SARAF, SART1, SBDS, SCAF1, SCAMP2, SCARB2, SCLY, SCP2, SCRIB, SDCBP, SDF2L1, SDHB, SEC11C, SEC13, SEC22B, SEC31A, SEC61A1, SEC62, SEL1L, SELENBP1, SELENOF, SELENOM, SERBP1, SERPINA1, SERPINA3, SERPINB1, SERPINB5, SERPINC1, SERPIND1, SERPINF1, SERPINF2, SERPINH1, SET, SF1, SF3A1, SF3A3, SF3B1, SF3B4, SFN, SFPQ, SGTA, SH3BGRL2, SH3GL1, SH3GLB1, SH3GLB2, SH3KBP1, SHB, SHTN1, SIGMAR1, SIRT2, SKIC8, SKP1, SLC16A1, SLC26A3, SLC28A3, SLC29A1, SLC38A10, SLC39A14, SLIRP, SMARCC2, SNAP23, SNAP29, SND1, SNRNP70, SNRPA, SNRPD2, SNRPF, SNU13, SNX12, SNX15, SNX2, SNX5, SNX9, SOD1, SOD2, SORBS1, SORBS2, SORBS3, SOX10, SPARC, SPCS2, SPCS3, SPINT2, SPRYD4, SPTAN1, SPTBN1, SRA1, SRI, SRP72, SRPRB, SRRM1, SRRT, SRSF1, SRSF10, SRSF11, SRSF2, SRSF3, SRSF6, SRSF7, SRSF9, SSB, SSBP1, SSR1, SSR3, SSR4, ST13, STAM, STIM1, STIP1, STK4, STOML2, STRAP, STX12, STX3, STX4, STX5, STX7, SUB1, SUCLG1, SUGT1, SUMF2, SURF2, SYAP1, SYNCRIP, SYNE3, SYNM, SYNPO2, SYPL1, TAGLN, TAGLN2, TALDO1, TAPBP, TARS1, TAX1BP3, TBCA, TBCC, TCEA1, TCERG1, TF, TFG, TGFB1I1, TGOLN2, THRAP3, THTPA, THY1, TIMM13, TIMM8A, TINAGL1, TJP1, TJP2, TKT, TLN1, TMED10, TMED2, TMED3, TMED4, TMED5, TMED7, TMED9, TMEM109, TMEM120B, TMEM263, TMEM43, TMEM87A, TMF1, TMOD1, TMOD3, TMX1, TMX4, TOLLIP, TOM1, TOM1L1, TOMM70, TOR1AIP1, TPD52, TPD52L1, TPI1, TPM1, TPM2, TPM3, TPP1, TPPP3, TPR, TRA2B, TRIM28, TRMT112, TSG101, TSN, TSSC4, TSTD1, TTC1, TTC19, TTR, TUBB2A, TUBB4B, TUFM, TXN, TXN2, TXNDC12, TXNDC17, TXNL1, U2AF1, U2AF2, UBA1, UBA5, UBAP2L, UBE2J1, UBE2K, UBE2L3, UBFD1, UBQLN1, UBXN1, UBXN4, UCHL3, UFM1, UGP2, UPRT, UQCRB, UQCRC1, UQCRC2, UQCRFS1, UQCRH, USO1, VAMP4, VAMP8, VAPB, VASP, VAT1, VCL, VCP, VDAC1, VDAC2, VMAC, VPS28, VPS4B, VTN, VWA1, WAC, WARS1, WASF2, WBP2, WDR44, XDH, XPC, XPO1, YARS1, YBX1, YBX3, YIPF3, YWHAE, YWHAQ, YWHAZ, ZC3H14, ZC3H15, ZNF185, ZNF207, ZNRD2, ZRANB2, ZYX

Column: 41598_2022_10461_MOESM2_ESM.xlsx-DEPs-Unnamed_1
Caption: three time points and treatments, a total of 4694 proteins were identified (Supplementary Table **S1**)  Supplementary Table S1
Genes (231): A1BG, ACACA, ACSF3, ACSL1, ACTN1, AEBP1, AK3, AKAP12, AKR1B1, ALPK3, ALPL, ALYREF, ANP32A, ANXA3, ANXA6, ARCN1, ARHGDIA, ARHGDIB, ARPC3, ASRGL1, ATP1B3, ATP5PO, B2M, B4GALT1, BCKDHB, BCL2L15, BGN, C1QBP, CALD1, CCT2, CCT3, CCT5, CCT6A, CCT7, CD9, CDH13, CEP131, CFAP58, CISD2, CLIC4, CLIP2, CNBP, CNN2, CNOT12, CNPY3, COPE, COPZ1, COX6A1, COXFA4, CRIP2, CRP, CSN1S1, CSN3, CSTB, CTNNA1, CTNND1, CYB5A, CYC1, DBI, DBNL, DBT, DCPS, DCTN1, DCTN2, DDT, DLD, DNAJA1, EIF1AX, EIF4E, EMD, F2, FBF1, FBLN1, FILIP1L, FKBP2, FKBP3, FMOD, FNTA, FOXH1, GALNT7, GCAT, GGA2, GLO1, GNAQ, GORASP2, GOT2, GP2, H2AX, H2BC21, HBB, HEBP1, HINT1, HMGCL, HMGN4, HNRNPA1, HNRNPA3, HNRNPAB, HNRNPC, HNRNPD, HNRNPF, HNRNPH1, HNRNPK, HNRNPM, HNRNPR, HSPB1, IAH1, IGK, ILF3, INPP5B, ITGB1, ITIH4, IVD, KHSRP, KIF15, KNG1, KRT10, KRT14, LASP1, LGALS1, LONP2, LRG1, LZIC, MAPK8IP3, MATR3, MDC1, MDH1, MESD, MTCH2, MYCBP, MYL6, NASP, NDUFAB1, NEBL, NES, NUCB1, NUMA1, NUTF2, OAT, OLFML1, OSTF1, PA2G4, PACSIN2, PADI2, PARVA, PDIA6, PFKL, PGRMC1, PIGR, PLIN1, PLIN4, PLS3, PLXNB2, PMM2, PRDX6, PRRC1, PSAP, PSMA4, PTGDS, PTGES3, PTMA, PTMS, QDPR, RAB18, RAB1A, RANBP1, RBP4, RCN1, RCN3, RHOA, RNF214, RPL10A, RPL11, RPL3, RPL36, RPL4, RPL9, RPLP0, RPLP2, RPS17, RPS2, RPS24, RPS4X, RPS5, RPS6, RPS9, RTCB, S100A11, S100A16, SAFB, SCLY, SCP2, SDF4, SH3BGRL, SLC25A5, SLC25A6, SLC26A3, SPCS2, SPTBN2, SPTBN4, SRPRB, SRRM2, SRSF1, SRSF3, SSR1, ST13, STAU1, SUB1, TALDO1, TAPBP, TCAF2, TECR, TF, TGM2, TIMM13, TJP2, TMED3, TMED7, TMED9, TOM1L1, TP53BP1, TPD52L2, TPM2, TPR, TUBB, TUBB2A, TXN, UNK, VAMP3, VTN, YBX1, YWHAZ

Column: 41598_2022_10461_MOESM2_ESM.xlsx-DPPs-Unnamed_1
Caption: three time points and treatments, a total of 4694 proteins were identified (Supplementary Table **S1**)  Supplementary Table S1
Genes (215): A1BG, ABI1, ACIN1, ACSL1, ACSS2, AKAP12, ALB, ALPL, ALYREF, ANP32A, ANXA6, APOA4, ARCN1, ARGLU1, ARHGDIA, ARHGDIB, ARMC10, ARPC5, ASRGL1, ATP1B3, ATP5PO, B2M, B4GALT1, BGN, BIN2, C1QBP, CALD1, CAPRIN1, CARHSP1, CAVIN3, CBX3, CCT2, CCT5, CD2AP, CDH13, CFI, CISD2, CNBP, CNN2, CNOT12, CNPY3, COL12A1, COL17A1, COPE, COQ9, COXFA4, CRIP2, CRP, CTNNA1, CTSC, CYB5A, CYC1, DBI, DBNL, DBT, DCPS, DCTN2, DDT, DDX17, DLD, DNAJA1, EEA1, EIF3C, EIF4E, EIF4EBP1, EIF4G1, EIF5B, EMD, ERC1, F2, FAM174C, FKBP2, FKBP3, GCAT, GLO1, GOT2, GP2, HBB, HEBP1, HINT1, HMGCL, HMGN3, HMGN4, HNRNPA1, HNRNPA3, HNRNPAB, HNRNPC, HNRNPD, HNRNPF, HNRNPH1, HNRNPK, HNRNPM, HSD17B10, HSPB1, IGK, ILF3, IMMT, ITGB1, IVD, KHSRP, KRT10, KRT14, KRT17, KRT18, LARP1, LASP1, LGALS1, LGALS3, LMOD1, LRG1, LRPAP1, LZIC, MARCKS, MARCKSL1, MATR3, MDH1, MIA2, MTDH, MUC1, MUC15, MYCBP, MYEF2, MYL6, NASP, NDUFAB1, NDUFS1, NES, NUCB1, NUCKS1, OAT, OSTF1, PACSIN2, PARVA, PBXIP1, PDIA6, PDXDC1, PEA15, PGRMC1, PIGR, PLS3, PMM2, PNP, PPIG, PPP1R18, PPP3R1, PRDX6, PRRC1, PSMA4, PSMA5, PTGES3, PTMA, PTMS, RAB18, RAB1A, RAB7A, RBM10, RCN1, RCN3, RHOA, RPL22, RPL4, RPLP2, RPS17, RPS2, RPS24, RPS28, RPS5, RRAD, RTCB, S100A16, S100A9, SAFB, SCAF1, SCLY, SCP2, SERPINF1, SF1, SGTA, SLC26A3, SLC38A10, SOD1, SPCS2, SRA1, SRPRB, SRRM1, SRSF1, SRSF10, SRSF2, SRSF3, SSR1, ST13, STIM1, SUB1, SYNPO2, TAPBP, TGFB1I1, TIMM13, TJP2, TMED3, TMED7, TMEM43, TOM1L1, TPD52, TPD52L1, TPM2, TPR, TRA2B, TXN, UBAP2L, VPS4B, VTN, YBX1, YWHAZ, ZRANB2, ZYX

Column: 41598_2022_10461_MOESM4_ESM.xlsx-Proteins-Unnamed_2
Caption: Protein expression from targeted analysis were largely congruent with iTRAQ expression data (Supplementary Table **S3**)  Supplementary Table S3
Genes (8): CSN3, H2AX, HNRNPA1, HNRNPD, MYL6, PTMA, RPS2, YWHAZ
